Paper: PMC11922831 (part 9 of 9)
Source: Rummagene, which extracts columns of genes from supplementary tables. Genes are given as human symbols even where the study used another organism, and not in the table's order.

Column: Table10.xlsx-SLC27A6_macrophages-gene
Genes (647): PSENEN, FMN1, CD48, ALCAM, PDE7B, BCL2A1, MYO9B, CPEB4, KIAA0232, LACTB2, ALPK1, MGST1, MBP, RPL7, TMEM131, ATP5F1E, LAMTOR1, MEF2A, STAT1, ARSB, EHD4, NCEH1, TRMT112, NEK6, S100A8, PCYT1A, FBXO6, MGAT4A, HVCN1, GAB2, HEXB, UBA52, AGPAT2, ST8SIA4, ACER3, WDR7, GDE1, ADAM9, DAB2, PLAU, NAGA, PEBP1, GRN, TNFRSF1A, SRGAP3, MPP1, ADAM28, ARPC2, NFKBID, FKBP15, IQGAP2, HPS3, CIB1, EIF3K, NHLRC3, VPS4B, CCDC50, AHI1, SUB1, PLIN2, ADA2, FCGR1A, ATP1A1, THEMIS2, ALAS1, FGD2, NRP2, MOSPD2, BCL2, SLC44A1, GRINA, STXBP2, F11, C1QC, DPYD, VTA1, RPL34, LRMDA, ITGAM, FRMD4B, DSE, MRC1, SNX9, KDM2B, SPCS3, NRIP1, DHDH, CCS, RPS28, CTSZ, TMEM223, LIPA, DHRSX, FCGRT, PI4K2A, SPCS1, PARP4, SERPINB1, PIR, SLC16A7, ATP5IF1, CTSA, GPRC5D, GGH, AP2M1, TBC1D9, VAV3, AP1B1, SPI1, PSMA7, PHF20, HIF1A, CHMP2A, SLC7A8, APOC1, AIF1, PKD2, PDCD5, NCF2, GAS7, TSPAN4, COX4I1, CREG1, NPC2, UGCG, CHCHD3, M6PR, RALGPS2, TMEM140, TPK1, BLTP3A, GCSH, CCNI, TGFBI, ATP6V0B, NPC1, EIF3M, CCDC88A, IL18, PREP, UQCC2, MMP14, LYZ, TLR4, BNIP2, RUFY3, RRAGD, RNF130, SNX8, WNK1, LYN, AKAP9, RAB31, MITF, LRRC25, RPL5, RPL11, SERPINB6, FYB1, CD84, LGALS3, WDFY4, SAMD9L, MANBA, GNB1, APRT, C1GALT1, DNASE2, NCKAP1L, SERGEF, MS4A7, STRAP, ARPC3, MAT2A, SLC46A3, ABRACL, CLEC12A, LAMP2, BLNK, ITM2B, CTSD, SCPEP1, ARHGAP24, SLC37A2, HSPA9, EMP3, SNX2, SHTN1, GLA, MBOAT1, NDUFV1, CTSS, NCOA7, TWF2, ZEB2, TREM1, BLVRB, DOK2, CTSK, COX8A, TENM3, SOAT1, ATRNL1, DHRS7, RNPEP, PRDX3, PIGK, CPPED1, MAFB, MPEG1, RPL35, GNG2, ATP6V1F, RASGEF1B, ATP6V0E1, GNPDA1, ATP6V0A1, RASA1, ANKRD12, CIRBP, LGALS8, WDR27, DAPK1, NADK, CAMK1D, ACP5, PTP4A2, CSTB, CD86, ME3, NENF, PIK3CG, NIBAN3, TMEM150B, TMED5, CD37, GLUL, LY96, RGS19, PCBD1, AGTPBP1, SUCLG1, MNDA, TREM2, BZW1, BAIAP2, GPNMB, PARP15, CAT, PRKAR2B, PLXNC1, BANK1, GPX1, FNIP2, LGMN, ARHGAP18, GNAS, RNF13, GLRX, ME2, MTSS1, TMEM144, FAU, RPN2, MILR1, SLC38A6, MYO5A, GLDN, HERPUD2, VAMP8, NPAS1, ATP6V1C1, FGD4, LAPTM5, SH3GLB1, NBR1, SLC25A5, NAA10, SERPINB8, KIF2A, WASHC4, SUMF1, BBLN, EIF3F, BACH1, CNDP2, TNS3, NDUFV2, PDXK, SELENOP, OSTM1, AP2S1, RPS12, NLRP3, SNX3, C2, PTPN2, RPS8, VEGFB, HMOX1, PPM1H, BRI3, SEC11C, FRMD4A, MAF, BTK, EEPD1, SYNGR2, TMX4, SCARB2, TMEM134, DBI, LAMTOR2, FGL2, TNNT1, TPT1, FRY, ARL4C, NUDT9, FBXO30, PGLS, CLU, WWP1, ABHD12, SQSTM1, MSR1, S100A5, RPS27, ATP6V1B2, CAPG, NPM1, HFE, LAMTOR4, PDCD1LG2, NDFIP1, ATP2B1, ENO1, RREB1, HLA-DQB2, CNPY3, TANK, VWA5A, SLCO2B1, ENTPD1, FXYD5, RGS18, ANXA5, GIMAP4, GRB2, POLR2I, AUP1, HDAC9, REPS1, CD300H, CYBA, PEPD, ARL14EP, RAB1A, RBM47, TSPO, GLIS3, AP1S2, PRPSAP2, CANX, PLD3, CTSC, SLC39A6, VRK2, LRRFIP1, CSF2RB, RPS24, HPRT1, DOCK11, HSPA8, TAPBP, GNG10, LAMP1, SNX29, CTSB, NFE2L2, EPB41, FAM13B, DOCK2, F13A1, RPL18, DPP7, CD68, GSTP1, CALML4, TMEM147, MRPL20, DRAM2, CALM3, YWHAB, LY86, CYBB, CXCR4, FLAD1, C5AR1, ATP6AP2, PTPRC, PEMT, SLC11A1, DNASE1L1, BPI, EIF4G3, KIF16B, TGFB1, CD83, TANC2, TUT7, TFEC, RBPJ, TRIM34, PLA2G4A, EXOC5, KCTD12, FNTA, APBA1, ATG3, GUSB, S100A11, RNASEK, NRBF2, SNX24, NAGLU, ATP8A1, ODC1, KIF13B, GFI1, HNMT, LPCAT2, NASP, RPS11, OAZ1, MRPS6, CTSH, STX7, CYP46A1, PYCARD, MTCH2, DMXL2, PIK3CB, ADK, GADD45A, WDFY3, VSIG4, NDUFS8, TRAPPC2L, RB1, C1QA, RELL1, CALML6, PDPN, ZC3H12C, SPINK2, PACC1, SERAC1, GPR137B, WSB1, FCER1G, MAN2A1, ARHGAP17, BCO2, CEP170, EFCAB8, CXCL16, HAVCR1, ATG4C, NAXE, ARPC1B, ATG7, RIPK2, PDGFC, UQCRB, BMP2K, FEM1C, CPEB2, RPL28, SLC25A6, MDFIC, SPECC1, FTH1, PLA2G7, SLC9A9, UCP2, RGS1, RPS3, RIC1, TFPT, ALOX5AP, TMEM37, TLR2, PKIB, VIM, LRPAP1, ACO1, ASCC3, GGTA1, BRD2, PID1, NCOA4, KMT5A, ANTXR2, ST3GAL5, PPARG, RUNX1, STX8, GBA1, CHD7, IGSF6, ASAH1, MARCHF1, RPL13A, CD74, SUSD1, PFDN5, SPP1, METRNL, PLXND1, GABARAP, AP2A2, SMPDL3A, GALK2, UBL5, TNFSF13, MGST3, CAPZA2, COX17, RNF144B, SLC27A6, RNASEH2B, TBCE, SLC6A6, SPIRE1, UBE2E2, WIPI2, OSBPL11, NINJ1, TPD52, PFKFB3, GMFG, PDCD2, PRDX1, TBC1D1, EIF4A1, TFRC, UBAC1, OTULINL, ABCA1, ENPP5, TMCC1, CASP4, PLEKHO1, ATP6V1H, TBXAS1, SMAP1, S100P, ARSA, TCIRG1, GNAQ, CHN2, RPSA, APOE, NPL, CCL3, APBB1IP, ZDHHC12, DDB1, SYK, RAB9A, PPT1, RPL12, MEF2C, CFL1, ALDH1A1, TXNDC17, FERMT3, CD63, CERT1, MERTK, IQGAP1, LGALS1, FUCA1, CD2, GALNT1, C1QB, OGFRL1, GLRX2, QKI, ADPGK, PRR5L, CD79A, PRKN, CD163, MYO1E, SNRPG, PTGR1, CD302, B2M, GNPTAB, FTL, CYRIB, TNFAIP3, UNC93B1, RPL19, ZFP36L1, ARHGAP22, STAB1, LCP1, GIT2, PSAP, PSMB9, IDS, LPGAT1, ATP8B4, BIN2, LRP1, ETS2, ZNF710, RGL1, SLC39A10, PLXDC2, PLTP, GTF2A2, SNX18, ANXA1, CD80, PTPN6, WASHC5, RPL32, YIF1B, MINDY2, SNX6, FUCA2, CBLB, ITGAV, CHI3L1, GSPT1, IFI30, MGAT4B, MGAT5, RGS10, NCSTN, CSF1R, MAPKAPK5, GRK3

Column: Table10.xlsx-STMN2_alveolar_fibroblasts-gene
Genes (376): BCL2, ANGPTL1, COL14A1, LAMC1, RPLP0, IGFBP4, MCFD2, CYBRD1, SAT2, MYLK, DPT, IFT27, C7, MFAP4, RPL10A, PDLIM2, C1R, RPL12, GRID2, WDR86, TTC28, NKAIN3, NDNF, CSNK1G1, MAOA, FAM13A, C6, EPB41L3, FMO3, NFIA, C1S, TNS1, PDGFD, NRP1, UST, PSD3, PEBP1, BNC2, HGF, SPARCL1, LMCD1, LHFPL6, PREX2, CCL7, FBN1, RORA, GPX8, IL33, SERPING1, MT2A, FBLN1, PDE4D, CKAP4, PTH1R, TMEM119, MACF1, PRDX2, SFRP1, BCAS3, THSD7A, EDNRA, FKBP2, FXYD1, TSHZ2, COL1A2, LTBP4, HSD17B10, RNASE4, MFAP5, ZFPM2, ANTXR1, NEBL, CACNB2, FHL1, MMP2, RPL24, OLFML1, ITIH5, CELF2, COL6A5, RASSF8, KDELR3, PDZRN3, CTNNA3, KCTD16, RPL27A, COL6A1, LIMCH1, PGF, PLTP, COL13A1, ARHGAP45, PHACTR1, MACROD2, MYO1D, TUBB6, PRKG1, VKORC1, FAP, PALLD, ROR1, C3, SMAD3, CRYBG3, METTL24, RFTN2, ADGRG6, ANGPT1, RBMS3, SERPINH1, MYH10, IFI6, NR2F2, PLEKHH2, SGCG, KRTCAP2, ICAM1, ISM1, RHOBTB3, THBS1, LAMA4, RPS13, ARHGAP20, COMTD1, SRGAP1, COL6A3, SPATS2L, REM1, EGFR, SPECC1L, PPP1R14A, PBX1, EFEMP1, ECM2, SLIT2, ABLIM3, DZIP1, IGFBP6, S100A13, MYL6B, RARRES2, NFIB, RPS27A, GSN, MAF, LPAR1, TRABD2B, PIEZO2, SULT1C4, NPNT, RCN1, CALD1, APOE, IL1R1, WWTR1, FN1, PMP22, S100A1, AIG1, VEGFD, CLEC3B, PRG4, SSPN, IL34, SGCD, CYP27A1, TBX2, PDE1C, C1QTNF2, CCN1, NOX4, PLXDC2, SNED1, PLOD2, ROBO1, DLG2, CCK, DDR2, CACNA1C, ROBO2, GPC3, NR4A1, BMP5, SVEP1, COPZ2, MTFMT, COL6A6, GFPT2, MGLL, SULF1, MPST, SGCZ, GPM6B, MFAP2, LUM, COL5A2, SSR3, NUCKS1, PLCXD3, FSTL1, DTWD1, RPL8, VEGFC, ELN, SLIT3, PLA2G4A, MYO1B, SAMHD1, C1QTNF7, TASP1, MYOC, DCN, RPL7, RARB, NHSL2, CBR3, SEPTIN7, PARD3B, TIMP1, TES, RSPO2, CACNA1D, LRP6, ARHGAP28, CCBE1, TMEM176A, TST, ABCC9, MCU, GFRA1, NOTCH2, PHPT1, TMEM132C, STMN2, REV3L, CDC42EP5, PALM2AKAP2, MSANTD3-TMEFF1, TSPAN3, ITGA8, RPS23, CCDC80, SETBP1, TFPI, P4HA2, CXCL12, VGLL3, DOCK4, ADAMTS2, PARK7, S100A8, BCL2L13, PCSK5, PRNP, NEXN, ARHGAP6, LAMB1, TEAD1, VMP1, RIMS1, RPS18, COL1A1, DAAM1, ATRNL1, DLC1, RPL35, RPL21, RPS8, CADM2, SELENOM, CP, KRT18, MAP3K20, ARL3, RPS4X, COL3A1, CRYL1, ABI3BP, AKAP12, PTGDS, SEPTIN11, SEMA5A, RPL7A, IMPDH2, TNXB, PRKCA, RABAC1, EMID1, CENPP, RPL13, GHR, PRRX1, COLEC12, FOXP2, ABCA5, GNA14, PLAAT3, ENAH, CDC5L, RBFOX2, NAALADL2, RPS3A, LBH, CDH11, ASPH, SERPINF1, LIPG, FGF7, SDK1, ASPN, SELENOP, DCLK1, CNN2, ADRA1A, RPS6, ARSA, HMCN1, TMEM47, MAMDC2, COL21A1, MAGI2, PHEX, OLFML3, TNFRSF19, DST, MEIS1, LTBP1, PLPP3, CDO1, RPS5, DYRK1B, JMJD6, NBEAL1, MGP, MCTP2, PEG3, MUL1, EFEMP2, BICC1, TF, RPL34, NUCB2, CC2D2A, RPS12, SNTB1, EEF1D, COL16A1, GULP1, EXT1, RGS3, PRDM6, RPS28, RPL32, LMO4, LOXL1, PCOLCE, KIF26B, PTPN13, SPON1, TGM2, AGMO, AUTS2, ISCU, OGN, FAM114A1, CADM1, TCF21, ZBTB20, LGALS1, EVA1B, HSD11B1, SGIP1, FAT3, PTPRD, TNC, RFTN1

Column: Table10.xlsx-Systemic_pericytes-gene
Genes (481): RPL7, KLF6, AGAP1, RBPMS, PTPRK, NHS, MT-ND1, GADD45A, RPL24, SERPING1, RPS4X, COX4I2, TMEM131L, ARID5B, PDE3A, CCL7, SEMA5A, ACTN1, PDE1A, CACNA2D1, PRKAR2B, TXNRD1, RGS16, FXYD1, RPS13, CHN1, ACTB, RPL22, CDC42BPA, NBEA, PALLD, SPINK2, ETNK1, CP, MYL9, NPM1, FAS, AUTS2, RASL11A, GNG12, GUCY1B1, ITGB5, TPM4, RPS10, SAMD4A, FIS1, SDC2, SNRPG, NT5DC2, PDE6H, NAMPT, MAP2K1, LPP, MT-CO3, RPL32, PARD3, VCAM1, RPS11, TPT1, COBLL1, LIMA1, MAP1B, ROCK1, RPL3, CNNM2, PSD3, AFAP1L2, TRPC6, DGUOK, EPS8, MAPRE2, PRKG1, TUBA1B, SLMAP, CD44, PDLIM3, ATRNL1, C1R, MGST3, MRTFA, ZEB2, ADAMTS1, RNF145, SCARA3, UBR1, RPL12, PLAU, COXFA4L2, FOSL2, LAMC3, FGL1, TPPP3, CALD1, UBA2, CDH13, MT2A, LGALS1, POLR2H, PDGFA, SPARC, EVA1B, MUL1, RPL18, CNN3, RCAN2, RPL15, HGF, SSBP2, HIPK3, RPS15A, RPL11, DENND2A, SETBP1, IGFBP7, FAM162A, ADGRL3, CLTB, RAB3IL1, PALM2AKAP2, PRRC2C, POSTN, TAF2, SEPTIN4, ITGB1, PRRX1, EIF3F, EIF3D, RARB, NUCKS1, RPS14, ELL, PDE5A, SMC5, CREB5, CC2D2A, ABCC9, MYH9, MAP2, OAZ2, RPL13A, EPHA2, COL1A2, TMEM176A, FXYD6, APOA1, RPL34, RPS25, RPL10A, SRSF7, LGI4, MYO1E, CHSY1, SLC2A3, FARP1, LAMA3, COL8A1, CCDC50, AKR1B1, AGMO, ADRA2A, COL14A1, EGR1, FRZB, GUCY1A1, IRF1, ITGA1, TM9SF2, PDLIM5, APBB2, HOMER2, PHPT1, ATF3, RPS6KA5, CACNA1C, AKAP12, PAK1, MTFMT, LHFPL6, DENND2B, TAGLN, PMEPA1, ELOVL5, RPL14, NBEAL1, OSMR, CSRP1, PEAR1, MPRIP, RPL27A, TINAGL1, HIGD1B, PDZRN3, PELI2, DGKI, RPS12, NEO1, ENAH, RPGR, MYO7A, FAT1, S100A5, FRMD4A, SGMS2, RPS7, COL6A1, MAP4K5, PPP1R12A, RPL23, RPLP0, TPM2, KALRN, ITGA7, WFDC1, MGP, PRMT1, RPL35, RHOJ, HAS2, TPM1, YAP1, SGIP1, COL4A2, CRIP1, TOP1, MAP3K20, VCL, PRDX2, RPL7A, MEF2C, PIK3CA, CD2AP, CRIM1, ZFP36L1, FRY, CALM1, COL4A5, BTG2, STAT3, RASA3, CBLB, REM1, PPP1R12B, SEPTIN7, RRAD, PHLDB2, SMC6, LAMB2, CD79A, STK38L, TNC, ADIRF, SMARCD3, EEF1A1, RPS6, ETHE1, MSRB3, RPS28, PTP4A3, HSPB2, DYRK1B, HNRNPA2B1, AOPEP, SORBS1, SULF1, RRAS, IL1R1, ALKBH3, ST7, MYO1B, MT-ATP6, RNF150, SEC24D, CCDC102B, ZFP36, PCOLCE, PGM5, RERG, DLC1, NME2, DSTN, NTAQ1, ACTA2, EHBP1, CXCL12, BICC1, MYO1D, THY1, RPS17, CRYAB, SNX18, DNAJB4, ADAMTS4, TNFRSF12A, MYOM1, PYGL, SELENOM, HYCC1, ME1, EEF1D, TULP3, CHSY3, TMC6, CCDC170, C1orf54, SEPTIN11, VIM, PPP1R15A, FRMD3, TNRC6C, ZNF326, RPS18, LAMC1, STK3, RPS27A, RHOQ, RARRES2, CPED1, APOLD1, COL4A1, RACK1, PLCB1, GADD45B, COL5A3, JAK1, EHD2, MND1, PLEKHA5, RPS26, PTBP2, RGS6, ARHGAP6, INPP4B, NRXN3, RASAL2, DENND5A, SYNPO2, NCKAP1, NAP1L1, SOX5, RBMS3, ARHGAP10, RPL9, EPHX1, RPL27, PABPC4, MYOF, NR2F2, IL1RAPL1, ANK2, SERPINH1, RPL5, CCL19, ATP8B4, CEP112, ARVCF, C1QTNF5, S100A13, MICU3, HSP90AB1, MYLK, FILIP1L, SSR4, ANGPT2, SLC25A6, IL33, IGFBP5, PDE4B, RAMP1, CITED2, CCN1, LRRFIP2, LMCD1, CACNB2, MAP3K5, NACA, ANKRD29, SYNE2, SSB, RPL35A, SPATS2L, ITIH5, BBLN, FOS, GUCY1A2, CRISPLD2, COL12A1, NDRG2, ARHGAP17, TSC22D1, EFEMP2, RPL8, C7, DMD, DDR2, COL1A1, RPS3, MYH11, ILK, EIF2B3, REV3L, MCM3, COL3A1, ADAMTS2, IMPDH2, RPL19, SLC38A2, RPS8, FAM13C, CPNE8, RSU1, ADAM19, COLEC11, RPL13, JAG1, IGFBP4, UGCG, IL34, ESYT2, RPS5, DAAM1, SNRPD1, IRAG1, TEAD1, SLCO3A1, SLC35D1, IFT43, C1QTNF7, IFRD1, CAVIN3, IER5L, SNRPD2, FSTL1, ISCU, JMJD6, EBF1, RPL21, JUND, MT-CYB, RALGPS2, MT-ND2, RPS23, ETV6, PTPN13, RPSA, MYO10, CYTH3, MRPL33, CDK14, THBS1, LTBP4, KLHL29, GCNT2, SORBS2, UACA, EGFLAM, KIFAP3, RORA, LMO4, CHRNE, ENOX1, SLC7A2, TBPL1, GJC1, RPS3A, PRODH2, PDGFRL, ARHGAP32, TFPT, GADD45G, PLAAT3, PCDH18, RGS5, GRK3, VCF1, ICAM1, ACTG1, NCKAP5, SH3RF1, MT-ATP8, ACTN4, ARHGAP42

Column: Table10.xlsx-Th17-like_T-gene
Genes (410): STK17A, SNX30, LAPTM5, IL1R2, ABRACL, UBP1, NDEL1, TMF1, ATF4, FNBP4, BTG1, DIP2A, MVB12A, RPL22L1, CYTIP, FMNL1, RPS15, GOLGA7, UGCG, NUP153, KDM4C, SLC9A9, OSER1, BIRC6, CCSER2, TESPA1, CAMK4, CYFIP2, HDAC9, CLNK, DDX39A, TAGAP, CD3G, RNGTT, RPSA, PTGER4, FLII, CORO1B, MED15, RHOF, BORCS5, CRIP1, FES, EIF4E, NFATC2, SKAP1, CARD11, FURIN, MAPK6, PLVAP, HIVEP2, RASSF1, ODC1, CYP51A1, EEF1A1, RAB11FIP1, PDCD4, ATP11B, DYRK3, QTMAN, SYTL1, NDUFAF2, DAPP1, BCLAF1, ATG10, CNOT9, S100A5, HNRNPLL, SRSF10, CREM, RASAL3, SLC38A1, ELF1, MED12L, RAB27A, SORL1, G3BP2, CXCR4, ELL2, RUNX3, JAK2, NFKBIA, IL7R, REL, SEPTIN1, WRNIP1, SLBP, SEC24A, SP100, ZBTB11, RASSF2, JPT2, NR4A1, TNIP1, ARL4C, ZNF292, CSDE1, ABCE1, IQGAP2, CAB39, KAT6B, ZAP70, CAMK1D, PPP2R5C, GATA3, DNAJB6, ZMYM5, SYNE3, IL17A, ELOA, SFMBT2, GABARAPL1, CDADC1, ATOSA, RIDA, KCTD12, IL23R, PAPOLG, ST8SIA4, MINDY3, PWP1, UBE2J1, NR4A2, HIVEP1, N4BP2, PCNP, COQ10B, MYSM1, CHD2, RALBP1, PLAC8, IKZF2, CD3D, SRPK1, ITK, BIRC2, LTB, DNAJA4, TXK, PPP1R15A, ABHD5, PTPRC, SDF2L1, TRA2A, RSRC2, SMAD3, CORO1A, IL2RB, DNAH8, OXR1, SERINC3, FNBP1, MYCBP2, HLTF, RELB, MBD2, IL4I1, CD3E, WDR37, SAMSN1, SEMA4D, HMGCS1, PSMB9, MARK3, PIM1, SLC4A7, CLEC2D, SECISBP2, ZNF143, SUCO, ARAP2, PDE3B, APBB1IP, STIP1, MGAT5, JAML, EIF2AK3, SREBF2, IRAK3, PTPN6, TMEM131L, CNOT1, S100PBP, MARCHF6, SLA, STAMBPL1, PFN1, DIAPH1, FAM13B, SEC24B, AURKB, RPL28, CD7, GNA13, RALGAPA1, KCNQ5, ELF2, BLK, DOCK8, XRN1, ERN1, RPS6, SPTY2D1, DUSP16, HSP90AA1, SYNDIG1, RORA, TMEM45A, PCGF5, RCHY1, HSPH1, SCFD2, SLC25A25, BCAT1, KDM6B, CDKN1A, STK26, CD164, NAPEPLD, PTBP3, RUNX2, MMD, RPS6KA3, MAF, NDFIP2, CD2, BIN2, HSPA8, TOX, EPB41, ICOS, SNTB1, ATXN1, MAN1A1, TPT1, GTPBP1, EIF2AK1, STT3B, DENND1B, CCNL1, JAZF1, RIPOR2, STAT4, NFKB1, INPP5D, ARRDC2, THY1, HUWE1, ITGB7, PIK3R1, IGFLR1, AHI1, ETS1, SATB1, RCBTB2, WAS, DEF6, LY9, ANKRD6, ABHD15, GPR183, FAR2, ZNF800, ARL5B, PFKFB3, EMB, BAZ1A, UBA6, GLS, ATG2B, DOCK2, APLP1, PLSCR1, GAB3, NOP58, RBM39, TTC39C, CD52, LRRC1, TNIK, OSTF1, IKZF1, INTS6, KLRB1, ITPKB, LYST, LCP1, IRAK2, JUND, STK38L, SYTL3, AGPAT5, NOC3L, ITGAE, WDR36, HAVCR2, PLCB1, CRY1, NHSL1, ESYT3, INPP4B, TBL1XR1, IL2RA, EIF1, PTPN22, BICDL1, PLCL2, REM1, SRGN, EZR, RGS1, ATP10D, EML4, NSUN6, ARIH1, H2AC18, PLAGL1, RNASEH2B, LCP2, ZGPAT, TMEM64, NIBAN1, PTPN1, TRAF3IP3, DAAM1, FAM107B, DOK2, NR4A3, TGFB1, HMGN3, MKLN1, ZNF644, PTP4A1, ATP1B1, CD44, ELMO1, RUNX1, RPS26, GIT2, SURF4, ATF7IP, ARHGAP15, CDKN1B, JPT1, SEPTIN6, PLEKHM3, HELZ, PSMD14, DNAJB1, GNG2, ARID4B, SKIL, TSC22D2, ZCCHC2, TNF, ZEB1, STK17B, ESCO1, CD37, CPNE8, RASGRP1, FOSL2, LYSMD2, SIK3, DENND4A, NID2, CD69, STK4, PRKAG2, BCL2A1, CTC1, BCL11B, CYTH1, CCR6, USP37, DOCK10, ARF6, TANK, SGK1, PABPC1, CLK1, IL1R1, RNF130, INTS6L, ADAM12, FOSB, CAPN7, CSK, CEP135, GPBP1, CDC14A, RPS24, ARHGAP30, CDC42SE2, IL27RA, SCML4, TIPARP, CASS4, BTG2, MCL1, CHST11, CFLAR, CHD4, ETFA, CLINT1, SPRYD7, AHR, TNFAIP3, NFKBIB, LONRF3

Column: Table10.xlsx-Vascular_smooth_muscle_cells-gene
Genes (378): ILK, PLD1, CDH13, SYNE2, AUTS2, DYNLRB1, ALDH1A2, NR2F1, MYOF, TEAD1, MRGPRF, SDC2, PMEPA1, ARPC3, FBXO32, CREB5, RCAN2, ALKBH3, PPP1R14A, PLPP1, DES, DZIP1, MGST3, SKP1, YAP1, FXYD6, GRAMD2B, PTMA, TES, SSB, ACTB, CLCC1, IFRD1, MYH11, FXYD1, ITIH4, ZFPM2, ATF4, GSN, CRIM1, MYH9, PDLIM5, DTWD1, MYOM1, LPP, NDRG2, MAP3K5, SIK2, SSBP2, TMEM176A, CCNI, PPP1R12A, THRB, LHFPL6, MICU3, DEK, DGKI, CXCL12, COL8A1, MPRIP, SLC8A1, AKAP12, LAMB2, STK38L, RRAD, EBF1, MGP, DLC1, ZFHX3, PGM5, GUCY1A1, SLC25A4, BTG2, ADIRF, HPSE2, INPP4B, ITPR1, ST7, NES, MT-CO3, PRDM6, FAM162A, SLIT2, IRAG1, CALD1, THBS1, ATL2, VASP, ARL3, FABP3, IFT43, GRK3, CACNA2D1, SPCS3, FLNA, EPHX1, COBLL1, RSU1, COXFA4L2, MOSPD2, MLF1, TINAGL1, CRYAB, PRODH2, ID4, PDLIM3, LAMC1, ABCC9, RHOB, UBA2, UBR3, GSTP1, ID1, ROCK1, TIMP3, MT2A, PRKG1, PLN, COX7A1, VCL, EDNRA, MCAM, TLN1, NIBAN1, DBN1, CPED1, RYR2, ETV6, DDX24, CNN3, SYNM, AOC3, CHRNE, NDUFB9, DAAM1, TPI1, ATP2A2, TNFRSF12A, PPP1R12B, ZRANB1, ZFP36, RNF150, CCDC102B, ISCU, MYLK, ADAMTS1, TBC1D1, GADD45G, LMCD1, LRCH1, FIS1, SGIP1, MEF2C, PTGDS, MICAL2, TNRC6C, PTPN11, RBPMS, MAP7D3, SVIL, SEC24D, PDZRN3, LGALS1, MAP1B, ARHGEF7, IGFBP5, SMARCD3, MT-CO2, ADGRL3, SETBP1, ITGA7, EPSTI1, FOXF2, UNC5C, CLTB, COL4A2, GALNT18, AFAP1L2, GUCY1B1, CACNA1C, VIM, ITGB1, PLOD2, MT-ATP6, LMNA, CALM1, DMD, NRGN, ADCY5, LRRFIP2, RRAS, GHR, DBNDD2, WFDC1, SOX6, TPM4, NTRK3, EGR1, ROCK2, SLMAP, FGL1, PDE5A, ENOX1, SMTN, MAP3K20, PARVA, ACTG1, SNX18, FAT1, DST, HIP1, SEMA5A, LMO4, PTP4A3, ARHGAP10, ACTN1, SELENOM, ANGPT1, RPS27A, FILIP1L, PIF1, SLCO3A1, SNTA1, COL21A1, PALM2AKAP2, CTDSPL, PGF, C1QTNF7, FBXO30, THY1, PTBP2, TPM1, RNF145, PCDH18, SH3BGRL, PELI2, ERBB4, AOPEP, PPP2R3A, FOSB, CCND1, ENAH, ADAMTSL3, RHOQ, PABPC4, DNAJB4, THSD4, HIF1A, MSRB1, ANGPTL1, DDAH2, DGUOK, CD151, SYNPO2, FNBP1, ANXA5, RERG, COLEC11, ATP5F1D, TESC, FHL1, ATF3, MYOCD, GPATCH8, EFEMP2, GRID2, TRPC6, MAGI1, NR2F2, CCSER2, NTN4, ETNK1, HOMER2, RAB3IL1, RASAL2, HSPB1, USP12, S100A13, CLIC4, CTNNA3, POSTN, MAPRE2, PDE3A, SORBS1, FAM204A, MFGE8, JMJD6, NEXN, FERMT2, YWHAH, CRISPLD2, ACTN4, BCAM, CNN1, MTUS2, DSTN, TUBA1B, FOS, GADD45B, CALCOCO2, ACTA2, FAM13C, CCN1, TBX2, LGALSL, PRDX2, BCL2, KCTD10, GUCY1A2, GJC1, MSRB3, AKR1B1, SAV1, CAVIN3, RBBP7, RASL11A, HSPB2, CRY2, SMC5, SPARCL1, COL6A1, MYL9, DMPK, NCKAP1, TPM2, ARHGAP42, KLF12, SLC35D1, SOX5, ANO6, PLS3, UBE2E2, PCBD1, SAMD4A, BCAS3, CNBP, RARRES2, ETHE1, JUND, CSRP1, AKAP6, TRA2B, RBFOX2, CAP2, NUCKS1, PALLD, GNG12, ME1, GEM, IGFBP7, CHCHD10, DTNA, CACNB2, PBX3, TGFB2, TPPP3, CDC42BPA, SSPN, ANK2, FRMD4A, MOB2, REXO2, MICAL3, KLHL23, COX4I2, ELL, TAGLN, ELN, TANC1, ENSA, MRTFA, CRIP1, NTAQ1, PARP8, NCKAP5, MTFMT, ITGA1, RAPGEF5

Column: Table10.xlsx-Venous_endothelial_cells-gene
Genes (388): CAV1, ASB9, KALRN, ZDHHC14, PREX2, CAV2, MARCKS, CYP7B1, CYYR1, FGD5, JAM2, MMP28, FOXO1, MT-ND3, PRKCH, LGALS9, RRAS, CA4, MYCT1, CDK6, ICA1, DOCK9, SVIL, CTNNAL1, PPP3CA, ENTPD1, TTC28, MRAS, ACKR3, EMCN, TINAGL1, ADGRF5, VSIR, FBXL7, ARHGEF12, ILDR2, PALM2AKAP2, CPD, AQP1, DNM3, THRB, ZNF608, PTMA, MMD, LIMA1, PPP1R13B, PLCB4, DEPDC1B, SHROOM4, ID3, ACTN4, NUPR1, UACA, RAI14, TMT1A, APBB2, MLLT3, EVA1C, KLHL5, PLEC, AHNAK, TGM2, PDLIM5, TMTC1, OPHN1, ZNF423, PLPP1, RIN2, MTMR2, ACVRL1, MOSMO, ARHGAP29, GRK5, SGMS1, ARHGAP31, PPA1, PRKD1, SEC14L1, NFE2L1, PALMD, PPP2R5A, HIF1A, DACH1, SPARC, ADGRL4, FCHSD2, TRAF7, CTNNB1, TLL1, PSMD1, TIMP1, ITPRID2, ECE1, PELI2, PLK2, ZNF366, SMAD6, GCHFR, PRSS23, NFIB, ITM2B, ACTN1, CADPS2, CSGALNACT1, KLF4, FZD4, TSPAN12, PCDH17, WARS1, ACE, GNAQ, CTNNA1, PGM5, RHOJ, HDAC9, SWAP70, FAM171A1, FLT1, NPR1, GCH1, ACSS3, CCDC91, CSNK1A1, TFPI, CEMIP2, VWF, PODXL, RALB, FAM222B, SORBS2, TM6SF1, HDAC7, SKAP2, BICD1, FRY, OSMR, SLC29A1, IGF2BP3, CADM3, RASIP1, MAOB, MCC, TMEM163, GULP1, SLC2A3, EMP2, SQOR, AFAP1L2, KITLG, VEGFC, LMCD1, TLE1, DEGS1, RHOB, VPS13D, KANK3, ZEB1, GHR, SELP, PSMA6, CNN3, AFF1, BAZ2B, B4GALT5, TMEM54, RFTN2, CLIC1, CD34, ACKR1, DAB2IP, CDC42BPA, FMO4, GALNT10, EIF4G2, RNF141, VGLL4, FXYD6, IGF1R, ADA, MAOA, ASAP1, ESAM, DNAJC6, TMTC2, CRIP2, FRYL, APP, CPNE8, SPARCL1, ADGRG6, B2M, SHROOM2, NOSTRIN, SULT1A1, CALM1, ADIRF, YES1, TEK, MRTFB, GAS6, IL1R1, STOX2, NEDD4L, LRRC36, PTPRK, C1QTNF5, STXBP6, SERBP1, CARD19, CDC42EP5, MTUS1, PRCP, LY6E, ZNF521, SPTBN1, LIFR, PECAM1, GMDS, EGFL7, EHD4, ITGA6, ID1, APLP2, APOL5, TGFBR2, IL6ST, BNIP2, RAB11A, RPH3AL, NCOA7, HSPB8, DPH6, VCAM1, MECOM, MID2, SNTB2, DIAPH2, PKP4, SPTLC2, DPP4, MSN, RDX, PHLDB2, EPAS1, FNIP2, IGFBP7, APLNR, ADAMTS6, CD93, PLVAP, ABI3, ASAP2, FOXP1, LUZP1, TSPAN2, TSPO, CASTOR1, PTPRG, PRNP, RCAN1, LRCH1, XDH, TSPAN6, ADGRL2, BMPR2, TACC1, KLF3, CCND2, GLCE, CAVIN1, CTBP2, PCDHGC3, ZNF532, ITGA5, PGK1, TMOD2, S1PR1, MOB2, HMGCLL1, PHLPP1, MEIS2, FNBP1L, S100A13, PTPN12, BCR, RB1, SLCO2A1, EEF1A1, FLNB, TCF4, PITPNC1, NUMB, SYNE2, DYSF, NCK1, MYRIP, ATP5PF, TBC1D8, RAB13, SLC25A21, CRIM1, MCTP1, FCGRT, TNFRSF1A, TBC1D4, FBXO34, CLEC7A, RASGRF2, GALNT18, UGCG, RNF144B, DST, F8, WWTR1, PTPRM, CDH5, TJP1, ARHGEF3, NSG1, QKI, YBX3, KLF7, BHLHE40, ERH, APOD, BCAM, PAM, DDIT4, LDB2, SULF1, BACE2, SOX18, ETV6, SLCO1A2, PTPRB, CALCRL, C1orf54, FMO2, PIP5K1C, TESPA1, ARHGAP26, ELK3, SLC8A1, TNXB, NDUFA8, RAPGEF5, IFNGR1, EXOC6, PITPNB, TPST2, HECW2, SSH1, MEF2C, ERC1, AMOTL1, PROS1, LHX6, PTPN14, FLI1, TNFSF10, ADAMTS9, CALCOCO2, ABLIM1, PLEKHG1, RABGAP1L, HEG1, NUDT3, KIAA1217, GARRE1, HTR2B, ARHGEF15, CD151, LYVE1, RASAL2, SHB, ADRB2, SASH1, HSPB1, GOLM1, CLU, SYNE1, PACSIN2, CTNND1, AHR, CP, CMIP, RBMS2, SPTAN1
